Source: Rummagene, which extracts columns of genes from supplementary tables. Genes are given as human symbols even where the study used another organism, and not in the table's order.

Genes (6): AMPD2, XDH, AMPD3, AMPD1, ADK, ADA
Column: nihms560347.nxml--Gene
Caption: we selected nine genes directly involved in biosynthesis, degradation or transport of purine metabolites (**Table 3**)  Purine Pathway Candidate GenesNameAMP 5’ nucleotidaseADAADKAMPD1AMPD2AMPD3ATP-binding cassette C4Purine nucleoside phosphorylaseXDH

Paper: PMC4001726
